Paper: PMC10776601 (part 45 of 47)
Source: Rummagene, which extracts columns of genes from supplementary tables. Genes are given as human symbols even where the study used another organism, and not in the table's order.

Column: 41598_2024_51427_MOESM2_ESM.xlsx-16_shMfn1_TMZ_Jensen_Enrichr-Unnamed_678
Caption: DMSO and shMfn1 TMZ cells, respectively, detected in three replicates per condition (Supplementary Dataset **S1**)  Supplementary Dataset S1
Genes (6): ATP6V1B2, CAND1, MAT2B, NAP1L4, OTUB1, VIM

Column: 41598_2024_51427_MOESM2_ESM.xlsx-16_shMfn1_TMZ_Jensen_Enrichr-Unnamed_679
Caption: DMSO and shMfn1 TMZ cells, respectively, detected in three replicates per condition (Supplementary Dataset **S1**)  Supplementary Dataset S1
Genes (6): ATP1A1, GALNS, MYH9, NAA15, PLEC, UGP2

Column: 41598_2024_51427_MOESM2_ESM.xlsx-16_shMfn1_TMZ_Jensen_Enrichr-Unnamed_680
Caption: DMSO and shMfn1 TMZ cells, respectively, detected in three replicates per condition (Supplementary Dataset **S1**)  Supplementary Dataset S1
Genes (6): GMDS, LAMA5, SUGT1, THBS1, THOP1, XPNPEP1

Column: 41598_2024_51427_MOESM2_ESM.xlsx-16_shMfn1_TMZ_Jensen_Enrichr-Unnamed_681
Caption: DMSO and shMfn1 TMZ cells, respectively, detected in three replicates per condition (Supplementary Dataset **S1**)  Supplementary Dataset S1
Genes (6): GLB1, MLANA, NCALD, OTUB1, SCLY, USP14

Column: 41598_2024_51427_MOESM2_ESM.xlsx-16_shMfn1_TMZ_Jensen_Enrichr-Unnamed_682
Caption: DMSO and shMfn1 TMZ cells, respectively, detected in three replicates per condition (Supplementary Dataset **S1**)  Supplementary Dataset S1
Genes (6): CD9, HSPD1, MAPK1, PDXK, PLEC, SSBP1

Column: 41598_2024_51427_MOESM2_ESM.xlsx-16_shMfn1_TMZ_Jensen_Enrichr-Unnamed_683
Caption: DMSO and shMfn1 TMZ cells, respectively, detected in three replicates per condition (Supplementary Dataset **S1**)  Supplementary Dataset S1
Genes (5): BPNT1, DCTN2, DNPEP, GALM, LAMA5

Column: 41598_2024_51427_MOESM2_ESM.xlsx-16_shMfn1_TMZ_Jensen_Enrichr-Unnamed_684
Caption: DMSO and shMfn1 TMZ cells, respectively, detected in three replicates per condition (Supplementary Dataset **S1**)  Supplementary Dataset S1
Genes (5): CAND1, LAMA4, MAPK3, USP14, VIM

Column: 41598_2024_51427_MOESM2_ESM.xlsx-16_shMfn1_TMZ_Jensen_Enrichr-Unnamed_685
Caption: DMSO and shMfn1 TMZ cells, respectively, detected in three replicates per condition (Supplementary Dataset **S1**)  Supplementary Dataset S1
Genes (5): MVP, NAA15, PDXK, SNCA, UGP2

Column: 41598_2024_51427_MOESM2_ESM.xlsx-16_shMfn1_TMZ_Jensen_Enrichr-Unnamed_686
Caption: DMSO and shMfn1 TMZ cells, respectively, detected in three replicates per condition (Supplementary Dataset **S1**)  Supplementary Dataset S1
Genes (5): DCTN2, GMDS, LAMB2, SLC3A2, SUGT1

Column: 41598_2024_51427_MOESM2_ESM.xlsx-16_shMfn1_TMZ_Jensen_Enrichr-Unnamed_687
Caption: DMSO and shMfn1 TMZ cells, respectively, detected in three replicates per condition (Supplementary Dataset **S1**)  Supplementary Dataset S1
Genes (5): LAMA4, LAMB1, MAPK1, PRELP, SCLY

Column: 41598_2024_51427_MOESM2_ESM.xlsx-16_shMfn1_TMZ_Jensen_Enrichr-Unnamed_688
Caption: DMSO and shMfn1 TMZ cells, respectively, detected in three replicates per condition (Supplementary Dataset **S1**)  Supplementary Dataset S1
Genes (5): BPNT1, MAT2B, MVP, NAP1L1, SSBP1

Column: 41598_2024_51427_MOESM6_ESM.xlsx-1_Upreg_shScrTMZ_vs_shScrDMSO-Genes
Caption: and senescent cells without mitofusin 1 (shMfn1 TMZ) (Supplementary Fig. S3 and Supplementary Dataset **S5**)  Supplementary Dataset S3B
Genes (222): ABHD14B, ACADL, ACLY, ACP6, ACTC1, ACTG1, ACTL6A, ACTN1, ACTR3, ADAMTS1, ADH7, AHCY, AHCYL2, AK2, AKR1B1, AKR1B10, AKR7A2, AKT1, ALAD, ALDH7A1, ALDOB, AMPD2, ANXA1, ANXA2, AP1M1, APOD, ARF3, ARHGDIA, ARL2, ASS1, ATG3, ATIC, ATP5PO, ATP6V1A, B4GALT1, BAG6, BPNT1, CALR, CAMK2D, CAP1, CAPNS1, CAPZB, CASP8, CBR1, CCL5, CCN2, CCT2, CCT3, CCT6A, CDC42, CKM, CLTC, CMAS, COMT, COPS3, COX6B1, CP, CPNE1, CRKL, CROT, CS, CSRP1, CTBP1, CTBP2, CTSB, CUL3, CUL4B, CUL5, CYB5R3, DCXR, DDX1, DKC1, DLG1, DPYSL2, DUSP3, DYNC1LI2, DYNLL1, EEF1A1, EEF1G, EEF2, EFTUD2, EHD1, EIF2B5, EIF2S1, EIF4A2, ENAH, ERO1A, FAH, FASN, FIS1, FLNA, FN1, FNTA, GABARAPL2, GARS1, GCLC, GFM1, GMDS, GNAO1, GNB1, GNB2, GOT2, GSK3B, GSN, GSTM1, GSTM4, GYS1, HDLBP, HIBADH, HMGCS1, HSP90AA1, HSP90AB1, HSP90B1, IDH2, IFITM3, IGFBP7, IMPA1, ISG15, ITGAV, KPNB1, LAMTOR1, LDHB, LGALS3, LGALS3BP, LIF, LONP1, LRRFIP1, LTA4H, LYPLA2, MASP1, MDH2, MMS19, MTAP, MTHFD1L, MYDGF, MYL6, NAGK, NAMPT, NAXE, NEK9, NLN, NQO2, NT5C, NUDT5, OAT, OXCT1, P4HB, PARK7, PDGFA, PDHB, PDIA3, PDLIM5, PGK1, PGM1, PGM2, PITPNA, PITPNB, PKLR, POGLUT1, PPFIBP1, PPIA, PPME1, PPP1CB, PPP2R1A, PPP3CA, PRKG1, PSAT1, PSMA7, PSMD11, PTPN11, PYGB, QDPR, RAB27A, RAP1GDS1, RIGI, ROCK1, RPL5, RPLP0, RPRD1B, RPS9, RTN3, SCFD1, SCRIB, SDHA, SEC23A, SERPINE2, SERPINH1, SETD3, SKP1, SNX3, SORD, SPTB, STAT1, STIP1, STXBP2, TIA1, TJP1, TMOD1, TPD52, TPI1, TSN, TUBA1C, UBE2V1, UBE2V2, UGDH, USO1, USP9X, UTRN, VAC14, VAMP7, VAPA, VCP, VDAC2, VPS25, VPS29, VPS33A, VPS45, VTA1, YWHAB, YWHAE, YWHAQ, YWHAZ

Column: 41598_2024_51427_MOESM6_ESM.xlsx-1_Upreg_shScrTMZ_vs_shScrDMSO-Unnamed_10
Caption: and senescent cells without mitofusin 1 (shMfn1 TMZ) (Supplementary Fig. S3 and Supplementary Dataset **S5**)  Supplementary Dataset S3B
Genes (204): ABCE1, ACP6, ACTC1, ACTL6A, ACTN1, ACTN4, ACTR2, ACTR3, ADAMTS1, ADH5, ADH7, AGL, AHCY, AHCYL2, AKR1A1, AKR1B1, AKR1B10, AKT1, AMDHD2, ANXA1, APOD, ARHGDIA, ARL2, ATG3, ATIC, ATP1A2, ATP5PO, ATP6V1A, ATP6V1B2, B4GALT1, BCAT2, BPNT1, BST2, CALR, CAMK2D, CAP1, CAPZA1, CAPZB, CASP8, CBR1, CCT2, CCT3, CCT6A, CD47, CDC42, CKB, CLTC, CMAS, CMPK1, CNN2, COMT, CRKL, CS, CSAD, CTBP1, CTBP2, CTNNA2, CTSB, CUL4B, CUL5, CYB5R3, DBI, DCTN1, DKC1, DLG1, DPYSL2, DUSP3, DYNC1LI2, DYNLL1, EEF1A1, EIF2S1, EIF4A2, ENO1, ENOPH1, FAH, FARSA, FASN, FLNA, FN1, FNTA, GABARAPL2, GBE1, GCLC, GDI1, GLO1, GNB1, GNB2, GNPDA1, GOT2, GSK3B, GSN, GSTM2, GSTP1, GYS1, HDLBP, HPRT1, HSP90AA1, HSP90AB1, HSP90B1, IDH1, IFITM3, IMMT, ITGAV, KPNB1, LAMTOR1, LDHA, LDHB, LGALS3BP, LGALS9, LIF, LRRFIP1, LTA4H, M6PR, MASP1, MDH1, MDH2, MLKL, MPRIP, MTREX, MYL6, NAGK, NAMPT, NANS, NAPG, NAXE, NECAP2, NEK9, NPLOC4, NUDT5, OTUB1, P4HB, PAIP1, PARK7, PARVA, PDGFA, PDHB, PHGDH, PITPNA, PITRM1, PKLR, POGLUT1, PPA2, PPFIBP1, PPIA, PPP1CA, PPP1CB, PPP2R1A, PPP3CA, PRDX2, PRDX3, PRPF8, PSMA7, PSMD11, PSMD13, PSMD9, PTGES3, PTPN11, RAB27A, RCN1, RDX, RIGI, ROCK1, ROCK2, RPL30, RPL5, RPS2, RPS27, RPS9, SCFD1, SCRIB, SDHA, SDHB, SEC23A, SEC24B, SERPINE2, SKP1, SPTBN2, STAT1, SWAP70, TIA1, TIGAR, TJP1, TSN, TUBB2B, TUBB6, UBA1, UBE2V1, UBE2V2, UGP2, UROD, USP9X, VAC14, VAMP7, VAPA, VCP, VIM, VPS25, VPS29, VPS45, YKT6, YWHAB, YWHAE, YWHAQ, YWHAZ

Column: 41598_2024_51427_MOESM6_ESM.xlsx-1_Upreg_shScrTMZ_vs_shScrDMSO-Unnamed_11
Caption: and senescent cells without mitofusin 1 (shMfn1 TMZ) (Supplementary Fig. S3 and Supplementary Dataset **S5**)  Supplementary Dataset S3B
Genes (175): ACADL, ACTL6A, ACTN1, ACTR2, AHCY, AKR1B10, AKT1, ALDOB, ANXA1, ANXA2, APOD, ARHGDIA, ARHGDIB, ARPC1A, ATIC, ATP6V0A1, ATP6V1B2, B4GALT1, BST2, CALR, CAMK2D, CAPN2, CAPNS1, CAPZA1, CAPZA2, CAPZB, CASP8, CCL5, CCT2, CD47, CKB, CLTC, CMPK1, COX6B1, CPNE1, CPOX, CRKL, CRMP1, CROT, CTBP1, CTBP2, CUL3, CUL4B, CUL5, DARS1, DCTN1, DCXR, DLG1, DPYSL2, DYNC1LI2, EEF2, EIF3I, ENO1, FASN, FIS1, FLNA, FN1, FNTA, GABARAPL2, GBE1, GCLC, GDI1, GDI2, GLO1, GLRX3, GMDS, GNB1, GNB2, GOT2, GSK3B, GSN, GSTM1, HIBADH, HMGCS1, HPRT1, HSP90AA1, HSP90AB1, HSP90B1, HSPA4, IARS2, IDH2, IMMT, ISG15, ITGAV, KPNB1, LAMTOR1, LDHA, LGALS1, LGALS3, LTA4H, M6PR, MASP1, MCAM, MDH1, MLKL, MPRIP, MSN, MTAP, MTHFD1L, MYL6, NAPG, NECAP1, NPLOC4, NQO2, P4HB, PADI2, PARVA, PARVB, PDGFA, PDIA6, PEBP1, PGLS, PGM1, PITPNA, PITPNB, PKLR, PLAU, PPFIBP1, PPIB, PPM1F, PPP1CA, PPP2R1A, PRDX2, PRKG1, PRPF8, PSMA7, PSMD11, PSMD13, PTGES3, PTGR2, PTPN11, PYCR3, RAB27A, RDX, RIGI, ROCK1, ROCK2, RPL30, RPL34, RPL5, RPLP0, RPS2, RPS27, RPS27L, RPS9, SCRIB, SDHB, SEC23A, SEC24B, SEC24C, SKP1, SORD, STAT1, SWAP70, TBCD, TCP1, TIMM13, TUBA1A, TUBB2B, TUBB4B, TUBB6, UBE2L3, UBE2V1, UBE2V2, UGP2, USO1, USP9X, VAMP7, VCP, VIM, VPS25, WDR1, YWHAB, YWHAQ, YWHAZ

Column: 41598_2024_51427_MOESM6_ESM.xlsx-1_Upreg_shScrTMZ_vs_shScrDMSO-Unnamed_12
Caption: and senescent cells without mitofusin 1 (shMfn1 TMZ) (Supplementary Fig. S3 and Supplementary Dataset **S5**)  Supplementary Dataset S3B
Genes (136): ACO2, ACP6, ACTL6A, ACTN1, AGL, AHCY, AK2, AKR1B1, AKT1, ALDOB, AMDHD2, ANKFY1, ANXA1, ANXA2, AP1M1, ARHGDIA, ARHGDIB, ARL2, ARPC1B, ARPC2, ATP1A2, ATP6V0A1, ATP6V1B2, B4GALT1, CALD1, CALR, CAMK2D, CAPNS1, CAPZA1, CCT8, CD47, CDC42, CLTC, CMAS, COX6B1, CP, CRKL, CSAD, CTBP1, CTBP2, CTSB, CUL3, CUL4B, DCTN1, DTD1, DUSP3, DYNC1LI2, DYNLL1, EEF2, EIF2S1, ENAH, ENO1, ENO2, EZR, FARSA, FASN, FLNA, FN1, FNTA, GBP2, GDI2, GFM1, GNB1, GNB2, GSK3B, GSTM1, HSP90AA1, HSP90AB1, HSP90B1, ISG15, ITGAV, KPNB1, LONP1, MCAM, MDH2, MSN, NAXE, NECAP1, PARK7, PARVB, PDGFA, PDHB, PDIA6, PDLIM5, PEBP1, PGM1, PITPNA, PITPNB, PITRM1, PPP1CA, PPP2R1A, PRDX1, PRDX5, PSMA7, PSMB6, PSMD11, PSMD13, PSMD4, PSMD9, PTGES3, PTGR2, PTPN11, RDX, ROCK1, ROCK2, RPL12, RPL30, RPL34, RPLP0, RPS2, RPS27L, RPS3A, RSU1, SCRIB, SEC23A, SEC23IP, SERPINH1, SKP1, SNX3, ST13, STAT1, STXBP2, SUCLG1, TCP1, TKT, TUBA1A, TUBA4A, UBA1, UBE2L3, UBE2V1, UBE2V2, VCL, VCP, YWHAB, YWHAQ, YWHAZ

Column: 41598_2024_51427_MOESM6_ESM.xlsx-1_Upreg_shScrTMZ_vs_shScrDMSO-Unnamed_13
Caption: and senescent cells without mitofusin 1 (shMfn1 TMZ) (Supplementary Fig. S3 and Supplementary Dataset **S5**)  Supplementary Dataset S3B
Genes (132): ABCE1, ACO2, ACTG1, ACTN1, ACTN4, ADAMTS1, AHCY, AKR1B1, AKT1, ALAD, AMPD2, ANXA2, ANXA6, AP1M1, ARHGDIA, ARHGDIB, ARPC1A, ARPC1B, ARPC2, ARPC3, ATP6V0A1, AXL, B4GALT1, CAPN2, CAPZA1, CAPZA2, CAPZB, CASP8, CCT5, CCT6B, CCT8, CLTC, CMAS, COMT, COX6B1, CP, CPNE1, CPOX, CRKL, CTBP1, CUL3, CUL5, DBN1, DCTN1, DTD1, DYNLL1, EIF2S1, ENO1, ENO3, ENOPH1, EPHX1, EZR, FN1, FNTA, GBE1, GLO1, GNB1, GNB2, GOT2, GSTP1, HAGH, HSP90AA1, HSP90AB1, IGFBP7, LAMTOR1, LGALS3, M6PR, MSN, MTHFD1L, NAMPT, NANS, NAPG, PAFAH1B1, PARVB, PDGFA, PEBP1, PFN1, PPIA, PPM1F, PPP1CA, PPP1CB, PPP2R1A, PPP3CA, PRDX1, PRKG1, PSMA7, PSMB6, PSMB7, PSMD11, PSMD13, PSMD5, PSMD9, PTGES3, PTPN11, RAB27A, RDX, RIGI, ROCK1, ROCK2, RPL12, RPL30, RPL34, RPL8, RPLP0, RPS27L, RPS3A, RPSA, RSU1, SDHA, SEC24C, SEPTIN2, SERPINH1, SKP1, SNX3, SOD1, STAT1, STXBP2, TUBB2A, TUBB4B, TXNDC5, UBE2L3, UBE2V1, UBE2V2, UBR4, USO1, VAPA, VCL, VCP, VIM, YWHAB, YWHAG, YWHAZ

Column: 41598_2024_51427_MOESM6_ESM.xlsx-1_Upreg_shScrTMZ_vs_shScrDMSO-Unnamed_14
Caption: and senescent cells without mitofusin 1 (shMfn1 TMZ) (Supplementary Fig. S3 and Supplementary Dataset **S5**)  Supplementary Dataset S3B
Genes (116): ACTG1, AK3, AKR1A1, AKT1, ANXA5, AP1M1, ARPC1A, ARPC1B, ARPC2, ARPC3, ARPC5, ATG7, CALD1, CAMK2D, CAPN2, CAPZA1, CAPZA2, CCL5, CCT4, CCT6A, CCT7, CDC42, CLTC, CNBP, COMT, CRKL, CUL3, DARS1, DBI, DCTN1, DYNC1LI2, DYNLL1, EIF2S1, ENO1, ENO2, ESD, FERMT2, FLNA, FN1, GAPVD1, GBE1, GBP2, GNB1, HPRT1, HSP90AA1, HSP90AB1, HSP90B1, IDH1, IDH2, ISG15, KPNB1, LAMTOR1, LGALS3, LIF, M6PR, MCAM, MSN, P4HB, PAFAH1B1, PARK7, PDGFA, PEBP1, PGK1, PGM1, PITPNA, PKM, PPM1F, PPP1CA, PPP1CB, PPP2R1A, PPP3CA, PRDX1, PRDX2, PSMA6, PSMA7, PSMB6, PSMB7, PSMD13, PSMD4, PSMD9, PTGES3, RAB27A, ROCK1, ROCK2, RPL11, RPL12, RPL34, RPL8, RPLP0, RPS20, RPSA, RSU1, SDHA, SDHB, SEC24C, SEPTIN2, SKP1, SOD1, TCP1, TUBA1C, TUBA4A, TUBB3, TUBB4B, TXNDC5, UBR4, USO1, USP9X, VCL, VDAC2, VIM, YKT6, YWHAB, YWHAG, YWHAH, YWHAQ, YWHAZ

Column: 41598_2024_51427_MOESM6_ESM.xlsx-1_Upreg_shScrTMZ_vs_shScrDMSO-Unnamed_15
Caption: and senescent cells without mitofusin 1 (shMfn1 TMZ) (Supplementary Fig. S3 and Supplementary Dataset **S5**)  Supplementary Dataset S3B
Genes (114): ABCE1, ABHD14B, ACTG1, ADH7, AKR1A1, AKR1B10, AKT1, ALDOC, ANXA6, ARHGDIB, ARPC1A, ARPC1B, ARPC3, ATG7, ATIC, ATP6V0A1, CAPZA2, CAPZB, CASP8, CCT5, CCT6B, CCT7, CCT8, CDC42, CLTC, CNN2, COMT, COX6B1, CROT, CSAD, CUL3, CUL4B, DBN1, DNM1L, DPYSL2, DYNLL1, EIF3E, ENO2, ENO3, EZR, FASN, FERMT2, FN1, GAPVD1, GDI2, GNB1, GNPDA1, GSTP1, HSP90AB1, HSP90B1, IDH1, IDH2, ISG15, ITGAV, KPNB1, LTA4H, MSN, NLN, NUDT5, P4HB, PAFAH1B2, PARK7, PARVB, PDGFA, PDIA6, PEBP1, PLAU, PPP1CB, PPP2R1A, PPP3CA, PRDX5, PSMA6, PSMA7, PSMB4, PSMB6, PSMB7, PSMD5, PSMD9, PTGES3, RDX, RIGI, RPL11, RPL34, RPL36A, RPL8, RPL9, RPLP0, RPS2, RPS27, RPS27L, SDHB, SEC24C, SERPINH1, SND1, SPTB, STAT1, SUCLG1, TBCD, TKT, TUBA1C, TUBA4A, TUBB3, TUBB4B, TXNDC5, UBE2L3, UBE2V1, USO1, VPS45, YKT6, YWHAB, YWHAG, YWHAH, YWHAQ, YWHAZ

Column: 41598_2024_51427_MOESM6_ESM.xlsx-1_Upreg_shScrTMZ_vs_shScrDMSO-Unnamed_16
Caption: and senescent cells without mitofusin 1 (shMfn1 TMZ) (Supplementary Fig. S3 and Supplementary Dataset **S5**)  Supplementary Dataset S3B
Genes (99): ACTN1, ADH5, APOD, ARL2, ARPC1B, ARPC5, ATP1A2, CAPZA1, CAPZA2, CAPZB, CASP8, CCL5, CCT4, CCT6A, CCT6B, CCT7, CD47, CDC42, CLTC, CNN2, COMT, COPS3, CP, CRMP1, CROT, CS, CTSB, DBN1, DCXR, DYNC1LI2, DYNLL1, EIF3I, ENO1, ENO3, EZR, FERMT2, GNB2, GNPDA1, GNPDA2, GYS1, HAGH, HDLBP, HSPA4, IMMT, ITGAV, KPNB1, LAMTOR1, LGALS3, MPRIP, MTAP, NAMPT, NAPG, PAFAH1B1, PAFAH1B2, PARK7, PDGFA, PDLIM5, PPP1CA, PPP1CB, PPP2R1A, PPP3CA, PSMA6, PSMA7, PSMB4, PSMB5, PSMB6, PSMB7, PSMD3, PSMD4, PSMD5, PSMD9, PTGES3, PTPN11, ROCK2, RPL11, RPL36A, RPL6, RPL8, RPL9, RPLP0, RPS11, RPS2, RPS20, RPS27L, SND1, SOD3, SPTB, TCP1, TIMM13, TUBA4A, TUBB4B, TUBB6, UBE2L3, VCL, VIM, YKT6, YWHAG, YWHAH, YWHAQ

Column: 41598_2024_51427_MOESM6_ESM.xlsx-1_Upreg_shScrTMZ_vs_shScrDMSO-Unnamed_17
Caption: and senescent cells without mitofusin 1 (shMfn1 TMZ) (Supplementary Fig. S3 and Supplementary Dataset **S5**)  Supplementary Dataset S3B
Genes (88): ACADL, ACO2, ACTG1, ACTN4, AKT1, ALDOB, ARL2, ARPC1A, CAPZA1, CAPZA2, CAPZB, CASP8, CBR3, CCT4, CCT5, CCT6B, CD47, CDC42, COMT, CPNE1, CUL3, DYNC1LI2, DYNLL1, EIF3E, EPHX1, FERMT2, FNTA, GBP2, GNB1, GNB2, HPRT1, HSP90B1, LDHB, MASP1, MSN, MTAP, NAPG, NECAP2, NUDT5, PDHB, PKM, PPM1F, PPP2R1A, PRDX3, PSMA7, PSMB4, PSMB5, PSMB6, PSMB7, PSMD3, PSMD4, PSMD5, PSMD9, PTGR2, PTPN11, RPL36A, RPL6, RPL8, RPL9, RPLP0, RPS11, RPS2, RPS23, RPS27, RPS27L, SCFD1, SKP1, SOD1, SPTB, ST13, STIP1, TUBA1A, TUBA1C, TUBA4A, TUBB2B, TUBB4B, TUBB6, UBE2V1, UCHL1, UGDH, UGP2, VAMP7, VCL, VIM, YWHAB, YWHAG, YWHAH, YWHAQ

Column: 41598_2024_51427_MOESM6_ESM.xlsx-1_Upreg_shScrTMZ_vs_shScrDMSO-Unnamed_18
Caption: and senescent cells without mitofusin 1 (shMfn1 TMZ) (Supplementary Fig. S3 and Supplementary Dataset **S5**)  Supplementary Dataset S3B
Genes (79): ABCE1, ACO2, ACTG1, ACTN4, ADH7, AKR1A1, AKT1, ALDOB, ARPC5, ATG7, ATP1A2, CAPZA1, CAPZA2, CAPZB, CCL5, CCT6B, CCT7, CDC42, CLTC, COMT, COTL1, CROT, DYNC1LI2, DYNLL1, EFTUD2, ENO2, GCLC, GNB1, GNPDA1, KPNB1, LAMTOR1, LDHA, LONP1, MSN, OXCT1, P4HB, PAFAH1B1, PGK1, PITPNA, PLAU, PPP1CB, PPP2R1A, PRDX1, PRDX2, PSMB2, PSMB4, PSMB5, PSMB6, PSMB7, PSMD3, PSMD4, PSMD5, PSMD9, PSME2, PTGES3, RPL6, RPL8, RPL9, RPS11, RPS2, RPS20, RPS27L, RPS3A, RPSA, SCFD1, SEC24C, SNX3, SPTBN2, TUBA1A, TUBA4A, TUBB4B, TUBB6, UBE2V1, UCHL1, VAMP7, VCL, YKT6, YWHAG, YWHAQ

Column: 41598_2024_51427_MOESM6_ESM.xlsx-1_Upreg_shScrTMZ_vs_shScrDMSO-Unnamed_19
Caption: and senescent cells without mitofusin 1 (shMfn1 TMZ) (Supplementary Fig. S3 and Supplementary Dataset **S5**)  Supplementary Dataset S3B
Genes (72): ABHD14B, ACP6, ACTG1, AKT1, ALDOC, AP1M1, ARPC5, ATP1A2, ATP5PO, CAPZA1, CAPZB, CASP8, CCT4, CCT6B, DBN1, DYNLL1, EIF2S1, ENO3, EZR, GMDS, GNB2, GNPDA2, KPNB1, MYL6, NAPG, NECAP1, PAFAH1B1, PDGFA, PGK1, PGM1, PGM2, PPIA, PPIB, PPP1CB, PPP2R1A, PRDX1, PSMA1, PSMA7, PSMB2, PSMB4, PSMB5, PSMB6, PSMB7, PSMD3, PSMD4, PSMD9, RPL6, RPL7A, RPL8, RPL9, RPS11, RPS2, RPS3A, RPSA, SCFD1, SDHA, SEC23IP, SEC24C, SERPINH1, SKP1, SOD1, TCP1, TUBA1A, TUBA4A, TUBB2A, TUBB2B, UGP2, VPS45, YWHAG, YWHAH, YWHAQ, YWHAZ

Column: 41598_2024_51427_MOESM6_ESM.xlsx-1_Upreg_shScrTMZ_vs_shScrDMSO-Unnamed_20
Caption: and senescent cells without mitofusin 1 (shMfn1 TMZ) (Supplementary Fig. S3 and Supplementary Dataset **S5**)  Supplementary Dataset S3B
Genes (68): ACTG1, ADH7, ALDOB, AMDHD2, ARHGDIA, ARPC2, ATG7, CAPZB, CASP8, CCN2, CDC42, COMT, CPNE1, CTSB, EEF1A1, ESD, FASN, FLNA, FNTA, GNB1, ITGAV, LAMTOR1, LGALS1, LGALS3, LGALS9, LONP1, PAFAH1B1, PGM2, PLAU, PPP1CA, PPP2R1A, PRDX2, PSMA1, PSMB2, PSMB4, PSMB5, PSMB6, PSMD3, PSMD4, PSMD5, PSMD9, PSME2, PTPN11, RIGI, RPL6, RPL7A, RPL8, RPL9, RPS11, RPS23, RPS3A, RPS9, SDHB, SEC23IP, SOD1, SPTBN2, SUCLG1, TCP1, TUBA1A, TUBA1C, TUBA4A, TUBB3, TUBB6, UBE2L3, YKT6, YWHAG, YWHAH, YWHAQ

Column: 41598_2024_51427_MOESM6_ESM.xlsx-1_Upreg_shScrTMZ_vs_shScrDMSO-Unnamed_21
Caption: and senescent cells without mitofusin 1 (shMfn1 TMZ) (Supplementary Fig. S3 and Supplementary Dataset **S5**)  Supplementary Dataset S3B
Genes (62): ACLY, ACO2, ACTR3, AKT1, ALAD, ARHGDIB, ARPC3, BIN1, BPNT1, CAPNS1, CAPZA1, CAPZB, CCT8, COMT, CRKL, CTSB, EEF2, FNTA, GNB2, HSP90AA1, ITGAV, LONP1, LTA4H, NANS, P4HB, PAFAH1B1, PAFAH1B2, PFKM, PGK1, PGM1, PHGDH, PPP2R1A, PPP3CA, PRDX5, PRKG1, PSMA1, PSMB2, PSMB3, PSMB5, PSMB7, PSMD3, PSMD4, PSMD5, PSMD9, PSME2, RPL6, RPL7A, RPL8, RPL9, RPS2, RPS23, SKP1, SOD1, TAGLN2, TCP1, TUBA1A, TUBB2A, TUBB3, VAPA, YWHAG, YWHAH, YWHAQ

Column: 41598_2024_51427_MOESM6_ESM.xlsx-1_Upreg_shScrTMZ_vs_shScrDMSO-Unnamed_22
Caption: and senescent cells without mitofusin 1 (shMfn1 TMZ) (Supplementary Fig. S3 and Supplementary Dataset **S5**)  Supplementary Dataset S3B
Genes (59): ACTG1, ADH5, AKT1, ALDOC, ANKFY1, ARHGDIB, ARPC3, CAPZA1, CAPZA2, CAPZB, CCT8, CDC42, CPNE1, CTSB, EIF2S1, GSTM4, HAGH, HSP90AA1, LAMTOR1, LGALS9, MYDGF, P4HB, PAFAH1B1, PFN1, PGLS, PPIA, PPP1CB, PPP2R1A, PRDX1, PRDX5, PRKG1, PSMA2, PSMA7, PSMB2, PSMB3, PSMB4, PSMB5, PSMB7, PSMD3, PSMD4, PSMD5, PSMD9, PSME1, RPL6, RPL7A, RPL9, RPS11, RPS2, RPS9, SEC24B, SKP1, TCP1, TPD52, TUBB3, TUBB6, YKT6, YWHAG, YWHAH, YWHAQ

Column: 41598_2024_51427_MOESM6_ESM.xlsx-1_Upreg_shScrTMZ_vs_shScrDMSO-Unnamed_23
Caption: and senescent cells without mitofusin 1 (shMfn1 TMZ) (Supplementary Fig. S3 and Supplementary Dataset **S5**)  Supplementary Dataset S3B
Genes (54): ACTR3, AKT1, ALDOB, ANKFY1, ANXA1, ATP5PO, CAP1, CAPZA2, CBR1, CCT5, CCT7, CKB, CTSB, FNTA, GABARAPL2, GNB1, GNB2, HSP90AA1, IARS2, LGALS1, LONP1, LRRFIP1, MPRIP, PGM1, PHGDH, PPIA, PPME1, PPP2R1A, PSMA2, PSMB1, PSMB2, PSMB3, PSMB4, PSMB5, PSMB6, PSMB7, PSMD3, PSMD4, PSMD5, PSMD9, PSME2, RPL6, RPL7A, RPS11, RPS9, SKP1, SPTBN2, STAT1, TUBB6, UGDH, YKT6, YWHAG, YWHAH, YWHAQ

Column: 41598_2024_51427_MOESM6_ESM.xlsx-1_Upreg_shScrTMZ_vs_shScrDMSO-Unnamed_24
Caption: and senescent cells without mitofusin 1 (shMfn1 TMZ) (Supplementary Fig. S3 and Supplementary Dataset **S5**)  Supplementary Dataset S3B
Genes (59): ACTL6A, ACTR2, AKR7A2, AKT1, ANXA2, AXL, CAPZB, CCT5, CCT7, CCT8, CDC42, COTL1, CSRP1, DARS1, DUSP3, DYNLL1, EEF1A1, EIF2B5, EIF5B, FNTA, GNB1, HSP90AA1, PADI2, PAFAH1B1, PDIA3, PFDN5, PFKM, PPME1, PRDX1, PSMA2, PSMB1, PSMB2, PSMB3, PSMB4, PSMB5, PSMC4, PSMD3, PSMD4, PSMD5, PSMD9, RPL7A, RPS11, RPS2, RPS27, RPS3A, RPS9, SEC24B, SEC24C, SKP1, TCP1, TPI1, TUBA1A, TUBB3, USP9X, VCL, VPS33A, YKT6, YWHAH, YWHAQ

Column: 41598_2024_51427_MOESM6_ESM.xlsx-1_Upreg_shScrTMZ_vs_shScrDMSO-Unnamed_25
Caption: and senescent cells without mitofusin 1 (shMfn1 TMZ) (Supplementary Fig. S3 and Supplementary Dataset **S5**)  Supplementary Dataset S3B
Genes (55): ACTL6A, ACTN1, ACTR3, ADAMTS1, AKT1, ANXA1, ANXA2, AP1M1, ARPC5, ATP6V1B2, CAPNS1, CAPZB, CCT2, CCT4, CCT5, CCT7, CNBP, DKC1, DYNLL1, EIF5B, ENOPH1, GAPVD1, GCLC, GNB1, HMGCS1, HSP90AA1, MDH1, PHGDH, PPP2R1A, PRKG1, PSMA6, PSMB1, PSMB2, PSMB3, PSMB5, PSMC4, PSMD3, PSMD4, PSMD5, PSMD9, PTPN11, RPL27A, RPL7A, RPS11, RPS27, RPS9, RPSA, SEC24B, SEC24C, SKP1, SPTBN2, STAT1, TUBB3, UBE2V1, YKT6

Column: 41598_2024_51427_MOESM6_ESM.xlsx-1_Upreg_shScrTMZ_vs_shScrDMSO-Unnamed_26
Caption: and senescent cells without mitofusin 1 (shMfn1 TMZ) (Supplementary Fig. S3 and Supplementary Dataset **S5**)  Supplementary Dataset S3B
Genes (54): ACTR2, AKT1, ANXA5, CCT2, CCT4, CCT8, CYB5R3, DTD1, DUSP3, DYNC1LI2, DYNLL1, EEF2, EIF3I, FLNA, FNTA, GAPVD1, HSP90AA1, LGALS9, MASP1, MTREX, NAE1, PFDN5, PKLR, PPP2R1A, PSMA1, PSMA6, PSMB1, PSMB2, PSMB3, PSMB7, PSMC4, PSMD3, PSMD4, PSMD5, PTGES3, RPL27A, RPS20, RPS27, RPS3A, RPS9, RPSA, SCRIB, SKP1, SND1, SPTBN2, SWAP70, TJP1, TUBB3, USP9X, VPS33A, VTA1, YWHAG, YWHAQ, YWHAZ

Column: 41598_2024_51427_MOESM6_ESM.xlsx-1_Upreg_shScrTMZ_vs_shScrDMSO-Unnamed_27
Caption: and senescent cells without mitofusin 1 (shMfn1 TMZ) (Supplementary Fig. S3 and Supplementary Dataset **S5**)  Supplementary Dataset S3B
Genes (60): ACTL6A, ACTN1, AKT1, ANXA2, ATG7, CCT2, CCT5, CCT7, CNBP, DPYSL2, DYNLL1, EEF1A1, EEF1G, EIF2B5, EIF2S1, ENAH, FN1, FNTA, GNAO1, HSP90AA1, IDH1, ISG15, ITGAV, MDH2, MTREX, NANS, PAFAH1B1, PPIA, PPP2R1A, PSMA1, PSMA2, PSMA6, PSMB1, PSMB2, PSMB3, PSMB4, PSMC2, PSMD3, PSMD5, PTGR2, PTPN11, RPL27A, RPL7A, RPS11, RPS2, RPS20, RPS27, RPS3A, RPSA, SKP1, SPTB, STAT1, TAGLN2, TSN, UGP2, UROD, VPS33A, YWHAG, YWHAH, YWHAZ

Column: 41598_2024_51427_MOESM6_ESM.xlsx-1_Upreg_shScrTMZ_vs_shScrDMSO-Unnamed_28
Caption: and senescent cells without mitofusin 1 (shMfn1 TMZ) (Supplementary Fig. S3 and Supplementary Dataset **S5**)  Supplementary Dataset S3B
Genes (54): AGL, AKT1, ATP6V0A1, CCT4, COMMD10, COMMD3, COX6B1, DPYSL2, DYNC1LI2, DYNLL1, EEF1G, EIF2S1, EIF3E, EIF5B, ESD, HSP90AA1, ITGAV, KPNB1, LONP1, MTAP, MTREX, PDIA3, PFDN5, PFN1, PHGDH, PPP1CA, PPP2R1A, PSMA1, PSMA2, PSMA6, PSMB1, PSMB3, PSMB4, PSMB5, PSMC2, PSMC4, PSMD3, PSMD5, PSME1, PTPN11, RPS11, RPS2, RPS20, RPS27, RPS3A, RPS9, RPSA, SCRIB, SKP1, SPTB, TUBB3, USP9X, YWHAH, YWHAZ

Column: 41598_2024_51427_MOESM6_ESM.xlsx-1_Upreg_shScrTMZ_vs_shScrDMSO-Unnamed_29
Caption: and senescent cells without mitofusin 1 (shMfn1 TMZ) (Supplementary Fig. S3 and Supplementary Dataset **S5**)  Supplementary Dataset S3B
Genes (54): ACLY, ACTN4, AKT1, ATG7, CAPN2, CCT5, COMMD3, DARS1, DCXR, DYNC1LI2, DYNLL1, EEF1A1, EIF2S1, GCLC, HSP90AA1, ISG15, ITGAV, MCAM, MYL6, PDIA3, PHGDH, PPIA, PPP2R1A, PRDX1, PSMA1, PSMA2, PSMA6, PSMB1, PSMB3, PSMB5, PSMC2, PSMC4, PSMD3, PSMD4, PSMD5, PSME1, PSME2, PTPN11, RPL27A, RPL28, RPS11, RPS2, RPS27, RPS9, RPSA, SEC23IP, SKP1, SWAP70, TUBB4B, UBA3, VAMP7, VCL, VDAC2, YWHAZ

Column: 41598_2024_51427_MOESM6_ESM.xlsx-1_Upreg_shScrTMZ_vs_shScrDMSO-Unnamed_30
Caption: and senescent cells without mitofusin 1 (shMfn1 TMZ) (Supplementary Fig. S3 and Supplementary Dataset **S5**)  Supplementary Dataset S3B
Genes (53): ACLY, ACTN1, AKT1, ATP6V1A, ATP6V1B2, BPNT1, CCN2, CCT4, COMMD10, DNM1L, DYNC1LI2, DYNLL1, EEF1A1, EEF1D, EIF3I, GOT2, IDH1, KPNB1, MTAP, NAGK, NAMPT, PDIA3, PRDX1, PSMA1, PSMA2, PSMA6, PSMB1, PSMB2, PSMB3, PSMC2, PSMC4, PSMD3, PSMD4, PSME1, PSME2, RPL27A, RPL28, RPS11, RPS23, RPS27, RPS3A, RPSA, SEC24B, SKP1, SWAP70, TUBA4A, TUBB3, UBE2V1, VAMP7, VAPA, VCL, YWHAG, YWHAZ

Column: 41598_2024_51427_MOESM6_ESM.xlsx-1_Upreg_shScrTMZ_vs_shScrDMSO-Unnamed_31
Caption: and senescent cells without mitofusin 1 (shMfn1 TMZ) (Supplementary Fig. S3 and Supplementary Dataset **S5**)  Supplementary Dataset S3B
Genes (50): ACLY, ACTL6A, ACTN1, ACTR3, AKR1A1, AKT1, ARPC2, BIN1, CALR, CAPZA1, CBR3, COPS3, CPNE1, EIF3I, FASN, ITGAV, MTAP, P4HB, PDIA3, PPIA, PPP2R1A, PSMA2, PSMA6, PSMB1, PSMB2, PSMC2, PSMC4, PSMD3, PSMD5, PSME1, PSME2, PTPN11, RPL27A, RPL28, RPS11, RPS20, RPS23, RPS3A, RPS9, SCRIB, SKP1, STAT1, TJP1, TUBA4A, UBE2V1, VAMP7, VAPA, VCP, YWHAG, YWHAZ

Column: 41598_2024_51427_MOESM6_ESM.xlsx-1_Upreg_shScrTMZ_vs_shScrDMSO-Unnamed_32
Caption: and senescent cells without mitofusin 1 (shMfn1 TMZ) (Supplementary Fig. S3 and Supplementary Dataset **S5**)  Supplementary Dataset S3B
Genes (57): ABCF1, AKT1, APOD, ARPC3, BIN1, CALR, CAP1, CAPZA2, COMMD3, DYNC1LI2, DYNLL1, EEF1A2, EEF2, EIF3E, EIF3I, GCLC, GNB2, HSP90AA1, LAMTOR1, NEK9, NPLOC4, PFN1, PKM, PPME1, PSMA1, PSMA2, PSMA6, PSMB1, PSMB3, PSMC2, PSMC4, PSMD11, PSMD5, PSME1, PSME2, PTGES3, RPS11, RPS20, RPS23, RPS27, RPS9, RPSA, SCRIB, SEC24B, SEC24C, SKP1, SOD1, SORD, SPTBN2, TCP1, TUBA4A, UBA3, UBE2V1, VDAC2, VPS25, YWHAH, YWHAZ

Column: 41598_2024_51427_MOESM6_ESM.xlsx-1_Upreg_shScrTMZ_vs_shScrDMSO-Unnamed_33
Caption: and senescent cells without mitofusin 1 (shMfn1 TMZ) (Supplementary Fig. S3 and Supplementary Dataset **S5**)  Supplementary Dataset S3B
Genes (49): ACTR3, AKT1, BPNT1, CALR, CCT6A, DYNLL1, EHD1, EIF2S1, EIF3E, FN1, GNB1, GSN, HSP90AA1, KPNB1, LYPLA2, MASP1, NPLOC4, PAFAH1B2, PDIA6, PFN1, PHGDH, PKM, PPIA, PRKG1, PSMA1, PSMA2, PSMA6, PSMB3, PSMC2, PSMC4, PSMD13, PSMD3, PSME1, PSME2, RIGI, RPL28, RPS11, RPS20, RPS27, RPS9, RPSA, SPTBN2, TJP1, TUBB2B, UBE2V1, UBE2V2, VCL, VPS33A, YWHAZ

Column: 41598_2024_51427_MOESM6_ESM.xlsx-1_Upreg_shScrTMZ_vs_shScrDMSO-Unnamed_34
Caption: and senescent cells without mitofusin 1 (shMfn1 TMZ) (Supplementary Fig. S3 and Supplementary Dataset **S5**)  Supplementary Dataset S3B
Genes (50): ACTC1, ACTR2, CAMK2D, CAP1, CAPZA1, CCN2, CNBP, DARS1, DYNC1LI2, DYNLL1, EIF3E, FN1, GNPDA1, GSN, KPNB1, MASP1, MYL6, OTUB1, P4HB, PADI2, PAFAH1B1, PPIA, PSMA1, PSMA2, PSMB1, PSMC2, PSMD3, PSME1, PSME2, PTPN11, RPL28, RPRD1B, RPS23, RPS27, RPS3A, RPS9, RPSA, SEC24C, SKP1, SPTB, TCP1, TUBA4A, TUBB4B, UBE2V1, UBE2V2, UBR4, VCL, VCP, VPS25, VPS33A

Column: 41598_2024_51427_MOESM6_ESM.xlsx-1_Upreg_shScrTMZ_vs_shScrDMSO-Unnamed_35
Caption: and senescent cells without mitofusin 1 (shMfn1 TMZ) (Supplementary Fig. S3 and Supplementary Dataset **S5**)  Supplementary Dataset S3B
Genes (49): AKT1, ALDOC, ATP6V0A1, ATP6V1A, CAMK2D, CCN2, DKC1, DYNC1LI2, DYNLL1, EEF1A1, GNB2, GNPDA2, HSP90B1, IDH1, KPNB1, LAMTOR1, LYPLA2, MLKL, PAFAH1B2, PDIA6, PSMA2, PSMA6, PSMB1, PSMC4, PSMD11, PSME1, PSME2, PTPN11, RPL28, RPS2, RPS20, RPS23, RPS3A, RPS9, RPSA, SBDS, SCRIB, SEC23A, SPTB, TUBA4A, TUBB2A, TUBB2B, TUBB4B, UBE2V1, UBE2V2, VDAC2, VPS25, YWHAG, YWHAZ

Column: 41598_2024_51427_MOESM6_ESM.xlsx-1_Upreg_shScrTMZ_vs_shScrDMSO-Unnamed_36
Caption: and senescent cells without mitofusin 1 (shMfn1 TMZ) (Supplementary Fig. S3 and Supplementary Dataset **S5**)  Supplementary Dataset S3B
Genes (48): ABCF1, ACTR2, ALDOC, CAPZA2, CD47, CNN2, DCTN1, DLG1, DYNC1LI2, DYNLL1, EEF1A1, EEF1G, HSP90AA1, ISG15, LAMTOR1, MASP1, PADI2, PAFAH1B1, PDIA6, PFN1, PPIA, PSMA1, PSMA6, PSMC2, PSMC4, PSMD11, PSMD13, PSME1, PSME2, RIGI, RPS11, RPS2, RPS23, SDHA, SKP1, SND1, SOD3, SPTB, TJP1, TKT, TUBA4A, TUBB2A, UBA3, VCP, VIM, VPS45, YWHAG, YWHAZ

Column: 41598_2024_51427_MOESM6_ESM.xlsx-1_Upreg_shScrTMZ_vs_shScrDMSO-Unnamed_37
Caption: and senescent cells without mitofusin 1 (shMfn1 TMZ) (Supplementary Fig. S3 and Supplementary Dataset **S5**)  Supplementary Dataset S3B
Genes (40): ALDH7A1, ALDOB, COX6B1, CTBP2, DBN1, DLG1, DYNC1LI2, FERMT2, GARS1, GLRX3, GNAO1, GNB1, KPNB1, LAMTOR1, OTUB1, PDIA6, PFN1, PPA2, PPIA, PRDX5, PSMA1, PSMA2, PSMA6, PSMA7, PSMC2, PSMD11, PSME1, PSME2, RPS11, RPS3A, RPS9, RPSA, SDHB, SEC23A, SEC24C, SKP1, UBE2V1, USO1, YWHAH, YWHAZ

Column: 41598_2024_51427_MOESM6_ESM.xlsx-1_Upreg_shScrTMZ_vs_shScrDMSO-Unnamed_38
Caption: and senescent cells without mitofusin 1 (shMfn1 TMZ) (Supplementary Fig. S3 and Supplementary Dataset **S5**)  Supplementary Dataset S3B
Genes (43): BLMH, CAP1, COX6B1, CP, CTBP1, CTBP2, DBN1, DCTN1, DLG1, DYNC1LI2, EEF1A1, EEF1A2, HSP90AA1, MASP1, NAPG, NEK9, PAFAH1B1, PAFAH1B2, PPIA, PRDX4, PSMA1, PSMA2, PSMA6, PSMB6, PSMC4, PSMD11, PSMD13, PSME1, PTPN11, RPL28, RPS23, RPS27, RPS3A, RPSA, SOD1, TAGLN2, TIGAR, TJP1, TKT, UBA3, VCP, VPS45, YWHAH

Column: 41598_2024_51427_MOESM6_ESM.xlsx-1_Upreg_shScrTMZ_vs_shScrDMSO-Unnamed_39
Caption: and senescent cells without mitofusin 1 (shMfn1 TMZ) (Supplementary Fig. S3 and Supplementary Dataset **S5**)  Supplementary Dataset S3B
Genes (39): ACLY, BCAT2, CUL5, CYB5R3, DKC1, EEF1A1, EIF2S1, HSP90AA1, KPNB1, PFKM, PPA2, PPIA, PRDX2, PSMA1, PSMA2, PSMA6, PSMC2, PSMC4, PSMD11, PSMD13, PSME1, PSME2, RIGI, RPS3A, RPS9, RPSA, SCFD1, SEC24C, SPTB, STXBP2, TIGAR, TUBB2B, UBA1, UBE2V2, USO1, USP9X, VCP, VPS45, YWHAZ

Column: 41598_2024_51427_MOESM6_ESM.xlsx-1_Upreg_shScrTMZ_vs_shScrDMSO-Unnamed_40
Caption: and senescent cells without mitofusin 1 (shMfn1 TMZ) (Supplementary Fig. S3 and Supplementary Dataset **S5**)  Supplementary Dataset S3B
Genes (42): AHCY, CAMK2D, CD47, CTBP1, CUL4B, CUL5, DCTN1, DYNC1LI2, DYNLL1, EEF1D, ENAH, GCLC, HPRT1, KPNB1, LTA4H, MTAP, NAPG, PSMA1, PSMA2, PSMA6, PSMA7, PSMB7, PSMC2, PSMC4, PSMD13, PSME1, PSME2, RCN1, ROCK1, RPS23, RPS27, RPS3A, RPSA, STAT1, TJP1, TKT, UBA3, UBE2V1, UBE2V2, USP9X, VCL, YKT6
